Paper: PMC10978361
Gene lists read by software from the paper's tables and supplementary files (Rummagene). Names were converted to human gene symbols, whatever the organism studied; row order is not kept.

Column: main.nxml-Table_2-Biomarker_AU
Genes (52): ICOSLG FCRLB TREML2 CD93 CCL15 MARCO CD40LG MPO CXCL1 IL6R XCL1 SELPLG IL4R TXLNA GDF15 CHI3L1 IL18 TIMP4 CD70 ICAM2 CHIT1 PECAM1 IL17RA CCL22 CD163 TLR3 PGLYRP1 CCL2 IL6 CCL3 CCL17 IL1RN SELP ALCAM CXCL13 CD160 IL17D CXCL17 CD48 PTX3 CCL16 CD207 SFTPD CCL24 CEACAM8 IL1R2 IL1R1 LY9 SLAMF7 CXCL16 CD84 SELE

Column: mmc2.docx-0-Variables
Genes (10): CD93 IL1R1 IL17D CCL16 SLAMF7 CXCL16 PTX3 ALCAM PGLYRP1 IL4R
